Paper: PMC11956743
Gene lists read by software from the paper's tables and supplementary files (Rummagene). Names were converted to human gene symbols, whatever the organism studied; row order is not kept.

Column: iovs-66-3-62_s002.xlsx-Supp_Table1-Supplementary_Table_1_Human_sequence-derived_candidate_genes_n_46_total_43_distinct_and_variants_and_their_conservation_in_fish
Genes (40): ARX, CELF5, CHD1, CHD3, COL25A1, DBX1, DUOX1, DYRK1A, EFNB3, FOXG1, FRMD4B, HOXA10, KIFBP, LMX1A, MAFB, MAN2C1, MAP1B, MID1, MID2, MXRA8, NAV2, NTN1, OLIG2, PHOX2A, PLXNA2, PPP1R14B, RRAGD, RUVBL1, SCN1A, SDK1, SEMA3F, SEMA5B, SLC12A5, TLE4, TNKS, TRIP12, USP47, VCP, WNT8A, WNT9A
